Paper: PMC10018995
Source: Rummagene, which extracts columns of genes from supplementary tables. Genes are given as human symbols even where the study used another organism, and not in the table's order.

Column: 12872_2023_3154_MOESM2_ESM.docx-0-Gene_name
Caption: Peptides were reconstituted in an aqueous buffer (99% H**2**)  Additional file 2
Genes (5): ALB TF SERPINA1 HP AHSG

Column: 12872_2023_3154_MOESM3_ESM.xlsx-S3_11-Unnamed_1
Caption: T and 12 CT samples was performed to identify DEPs. Overall, a total of 159**3**  Additional file 3
Genes (16): CNGA4 ZNFX1 DUOX1 APOA1 AHSG C9 ARHGEF5 ITIH3 PPBP LBP DTNA ZNHIT2 SART3 KIF16B S100A8 PON1
